Paper: PMC8056654
Gene lists read by software from the paper's tables and supplementary files (Rummagene). Names were converted to human gene symbols, whatever the organism studied; row order is not kept.

Column: 12920_2021_960_MOESM6_ESM.docx-0-Gene_name
Caption: differentiating glaucoma-associated drugs and non-glaucoma-inducing drugs. As illustrated in Fig. 5 and Additional file **6**  Additional file 6. The results of pathogenic risk assessment
Genes (55): AANAT ADCY10 AVPR2 BRS3 CCR9 CHRNA4 CNGB1 CRHR2 CRX CRYBA1 CRYBB1 CRYBB2 DRD3 FFAR3 FGF3 FOXE3 GCNT4 GHRH GHSR GIPR GLRA1 GNAT3 GNGT1 GNRHR GRIA4 GRIK3 GRIK4 GRIN2B GUCY2F HTR1A HTR1E HTR7 IMPG2 MC3R MCHR1 MIP MTNR1A MYO15A OPN1SW OPRM1 OTOF PDC PDE6A POU3F4 PRKG1 PTGIR RIMS1 SIX3 TACR1 TACR3 TAS2R10 TAS2R13 TBX5 TRPC7 XCR1

Column: 12920_2021_Article_960.nxml--Group
Caption: additional gene/protein interactions by meeting the criteria of the PPI enrichment significance p < 0.0**1**  The information of 13 glaucoma-associated genesPhototransduction-relatedPDCCNGB1GUCY2FOPN1SWGNGT1PDE6AGlutamate receptorGRIN2BGRIK45-Hydroxytryptamine receptorHTR1EHTR7
Genes (10): CNGB1 GNGT1 GRIK4 GRIN2B GUCY2F HTR1E HTR7 OPN1SW PDC PDE6A
